Paper: PMC6056480
Source: Rummagene, which extracts columns of genes from supplementary tables. Genes are given as human symbols even where the study used another organism, and not in the table's order.

Column: 41598_2018_29480_MOESM1_ESM.xlsx-Sheet1-START_NODE
Caption: pluripotency was extracted from previously constructed human pluripotency network. This condensed network consists of **1**  Dataset 1
Genes (18): BMP4, FGF2, GATA3, GSK3B, KLF4, LIF, LIFR, NANOG, PBX1, POU5F1, PRDM14, SOX17, TBX3, TCF3, UTF1, WNT5A, ZIC3, ZNF521

Column: 41598_2018_29480_MOESM1_ESM.xlsx-Sheet1-STOP_NODE
Caption: pluripotency was extracted from previously constructed human pluripotency network. This condensed network consists of **1**  Dataset 1
Genes (23): BMP4, FGF2, GSK3B, HAND1, HESX1, HNF4A, KAT6A, L1TD1, LHX1, LIFR, MYF5, NANOG, NEUROG1, PAX6, PDGFRA, REST, SALL4, SOX17, SOX2, STAT3, UTF1, ZFHX3, ZIC3

Column: 41598_2018_29480_MOESM3_ESM.xlsx-Sheet1-Unnamed_1
Caption: data is two point masses. All non-zero values are considered as bimodal [Supplementary File **3**]  Dataset 3
Genes (43): BMP4, CDC25C, CDK6, CTNNB1, FGF2, FGFR2, FOXA2, GATA3, GSK3B, HAND1, HESX1, HNF4A, INHBA, KAT6A, KLF4, L1TD1, LEFTY1, LHX1, LIF, LIFR, MYC, MYF5, NANOG, NEUROG1, NOG, PAX6, PBX1, PDGFRA, POU5F1, PRDM14, REST, SALL4, SMAD1, SOX17, SOX2, STAT3, TBX3, TCF3, TP53, UTF1, WNT5A, ZFHX3, ZIC3

Column: 41598_2018_29480_MOESM2_ESM.xlsx-final_time_series-Unnamed_0
Caption: needs validation through a time series data. Expression data was retrieved from Gene Expression Omnibus**2**  Dataset 2
Genes (40): BMP4, CDC25C, CDK6, CTNNB1, FGF2, FGFR2, FOXA2, GATA3, GSK3B, HAND1, HESX1, HNF4A, INHBA, KAT6A, KLF4, L1TD1, LEFTY1, LHX1, LIF, LIFR, MYC, MYF5, NANOG, NEUROG1, NOG, PAX6, PBX1, PDGFRA, POU5F1, PRDM14, REST, SALL4, SMAD1, SOX2, STAT3, TBX3, TCF3, UTF1, ZFHX3, ZIC3

Column: 41598_2018_29480_MOESM4_ESM.xlsx-Sheet1-Target_Node_Boolean_Functions
Caption: logic functions for each node. The detailed logic functions are provided in Supplementary File **4**  Dataset 4
Genes (39): BMP4, CDK6, CTNNB1, FGF2, FGFR2, FOXA2, GATA3, GSK3B, HAND1, HNF4A, INHBA, KAT6A, KLF4, L1TD1, LEFTY1, LHX1, LIFR, MYC, MYF5, NANOG, NEUROG1, NOG, PAX6, PBX1, PDGFRA, POU5F1, PRDM14, REST, SALL4, SMAD1, SOX17, SOX2, STAT3, TBX3, TCF3, TP53, UTF1, ZFHX3, ZIC3
